Paper: PMC2696752
Gene lists read by software from the paper's tables and supplementary files (Rummagene). Names were converted to human gene symbols, whatever the organism studied; row order is not kept.

Column: 6605033a.nxml--Unnamed_0
Caption: and KLK13-15 was evaluated by the paired t-test on log-transformed values. As shown in **Table 2**  Marker distribution in 122 paired tumour (1) and normal tissues (0) and the distribution of the expression ratios of tumour to normalKLK5KLK6KLK7KLK8KLK10KLK11KLK13KLK14KLK15
Genes (9): KLK10, KLK11, KLK13, KLK14, KLK15, KLK5, KLK6, KLK7, KLK8
